Paper: PMC12548281 (part 1 of 3)
Gene lists read by software from the paper's tables and supplementary files (Rummagene). Names were converted to human gene symbols, whatever the organism studied; row order is not kept.

Column: 13059_2025_3829_MOESM2_ESM.xlsx-Table_S1-gene
Genes (1906): A4GALT, AAK1, AARS1, ABCC1, ABCC3, ABCC4, ABCD3, ABCF2, ABHD12, ABHD17C, ABHD2, ABHD3, ABL1, ABLIM1, ABLIM3, ABR, ABRAXAS2, ACACA, ACAD10, ACADS, ACAT2, ACIN1, ACO2, ACOT7, ACOX2, ACOX3, ACTN1, ACTN4, ACTR5, ACVR1, ADAM10, ADAMTS15, ADAP1, ADCK1, ADCY1, ADCY3, ADGRG6, ADGRL1, ADGRL2, ADK, ADORA2B, ADPRHL1, ADRA1B, ADRM1, AFAP1, AFF1, AFF4, AFG1L, AFMID, AFTPH, AGAP1, AGAP3, AGMAT, AGMO, AGPAT3, AGPAT4, AGPAT5, AGTPBP1, AHDC1, AHNAK, AIG1, AIMP2, AK4, AKAP10, AKAP13, AKR1B1, ALCAM, ALDH2, ALDH7A1, ALG9, ALKBH5, AMBRA1, ANAPC1, ANAPC5, ANAPC7, ANGPT1, ANK3, ANKLE2, ANKMY2, ANKRD11, ANKRD17, ANKRD28, ANKS1A, ANKS6, ANO8, ANXA2, ANXA4, AOPEP, AP1S2, AP2A1, AP2A2, AP2B1, AP3M1, AP4M1, APBB2, APC, APP, APPBP2, ARF4, ARFGAP2, ARFGAP3, ARHGAP10, ARHGAP17, ARHGAP21, ARHGAP26, ARHGAP29, ARHGAP35, ARHGAP39, ARHGAP5, ARHGEF10, ARHGEF12, ARHGEF17, ARHGEF3, ARHGEF4, ARID1B, ARID2, ARID3B, ARID5B, ARL3, ARL8B, ARMC7, ARMC9, ARMH3, ARPC2, ARRB1, ASAH1, ASAP1, ASCC3, ASH1L, ASH2L, ASPH, ASS1, ASTN2, ASXL2, ATF3, ATF5, ATF6, ATG10, ATG3, ATG7, ATL2, ATL3, ATM, ATN1, ATP13A2, ATP13A3, ATP1A1, ATP1B1, ATP2A2, ATP2A3, ATP2B4, ATP2C1, ATP2C2, ATP5F1B, ATP5F1C, ATP6V0A2, ATP8A1, ATP8B1, ATRN, ATXN1, ATXN10, AURKB, AVL9, B4GALT1, B4GALT5, BABAM1, BACE1, BANP, BARX2, BAZ1B, BAZ2B, BCAR3, BCAS3, BCAS4, BCAT1, BCAT2, BCKDHB, BCL6, BCO2, BDH2, BICD1, BICRAL, BIN1, BIN3, BIRC5, BIRC6, BLM, BLTP1, BMPR1A, BMPR1B, BMPR2, BNIP3L, BORA, BORCS5, BPTF, BRAP, BRD3, BRF1, BRIX1, BRPF3, BTBD3, BTBD9, BTN3A1, BTN3A2, BTRC, BUB1, BUD31, C14orf119, C1orf21, C2CD2, C2CD3, C5orf63, C6orf132, C6orf136, CABIN1, CACNA1A, CADPS2, CALD1, CALN1, CAMK1D, CAMK2D, CAMKK2, CAMKMT, CAMSAP1, CAP2, CAPN2, CAPN5, CAPN8, CAPZB, CARMIL1, CARNMT1, CASK, CASP3, CASP6, CASP8AP2, CAST, CBFA2T2, CBLC, CBX5, CBX7, CC2D2A, CCDC120, CCDC125, CCDC134, CCDC149, CCDC171, CCDC28B, CCDC47, CCDC6, CCDC85C, CCDC88C, CCDC91, CCHCR1, CCNC, CCND3, CCNE1, CCNF, CCNL1, CCNT1, CCNY, CCNYL1, CCP110, CCZ1, CCZ1B, CD46, CD99L2, CDA, CDC14B, CDC27, CDC42SE2, CDCA2, CDH1, CDH2, CDH3, CDIN1, CDIP1, CDK13, CDK14, CDK18, CDK6, CDKAL1, CDR2L, CDS2, CDYL, CELSR1, CEMIP, CEMIP2, CENPC, CENPK, CENPL, CENPP, CEP70, CERS4, CERS6, CFAP20DC, CFAP251, CFDP1, CFH, CFLAR, CGNL1, CHAF1B, CHAMP1, CHCHD3, CHCHD6, CHCHD7, CHD2, CHD6, CHEK2, CHERP, CHLSN, CHMP4A, CHMP4C, CHMP5, CHRM3, CHST11, CHST12, CHST15, CHSY1, CHSY3, CHTOP, CIAO1, CILK1, CIT, CIZ1, CKAP5, CKB, CLASP1, CLCN4, CLCN7, CLDN10, CLEC16A, CLHC1, CLINT1, CLIP1, CLIP2, CLIP4, CLMB, CLNS1A, CLPB, CLSTN1, CLSTN3, CLTC, CMIP, CMSS1, CMTM8, CNNM1, CNOT4, CNOT6L, CNST, CNTNAP4, COA1, COA4, COA7, COG3, COG4, COG5, COG7, COL6A2, COMMD1, COMMD10, COP1, COPG2, COQ10B, COQ5, CORO1C, CORO2A, COTL1, COX7B, COX7B2, COX7C, CPEB1, CPPED1, CPQ, CPSF4, CRADD, CREB1, CREBL2, CRISPLD2, CRKL, CRTC1, CRY1, CRYBG2, CRYBG3, CRYZL1, CSNK1A1, CSNK1G1, CSNK1G2, CSNK2A1, CSTB, CTBP2, CTCF, CTDSPL, CTIF, CTNNA1, CTNNB1, CTNNBIP1, CTPS2, CTSL, CTTN, CUL2, CUL4A, CUL9, CUX1, CWC27, CWF19L1, CYFIP1, CYRIB, CYTH3, DAAM1, DAPK1, DARS1, DBR1, DCAF6, DCAKD, DCBLD2, DCK, DCUN1D5, DDB2, DDX10, DDX11, DDX19B, DDX24, DDX27, DDX3X, DDX60L, DEAF1, DEMA1, DENND1A, DENND2A, DENND2B, DENND3, DENND6B, DERA, DGCR6, DGKD, DGKG, DGLUCY, DHRS4, DHRS7B, DHRSX, DHX15, DHX30, DHX34, DHX36, DHX37, DIAPH2, DIDO1, DIP2C, DIS3L, DIXDC1, DLG5, DLL3, DMD, DMPK, DMTN, DMWD, DNAAF2, DNAH2, DNAJC11, DNAJC17, DNAJC3, DNAJC6, DNAL1, DNM2, DNM3, DNTTIP1, DOCK1, DOCK7, DOCK9, DOK1, DOK6, DOP1B, DOT1L, DPH6, DPP3, DPP9, DPY19L4, DPYD, DPYSL2, DSC2, DSG2, DTNB, DTNBP1, DUSP12, DYNC1H1, DYNC2H1, DYNC2I1, DYNLL1, E2F3, EAF1, ECE1, ECH1, ECHDC2, ECI1, EDC3, EDIL3, EEF2, EEF2K, EEFSEC, EEIG1, EEPD1, EFCAB11, EFNA2, EFNA5, EGFR, EHBP1, EHMT1, EIF2AK1, EIF2B3, EIF2B5, EIF2S2, EIF2S3, EIF3B, EIF3G, EIF3H, EIF3I, EIF3K, EIF3L, EIF3M, EIF4E2, EIF4G3, ELAVL2, ELF4, ELFN2, ELOVL6, ELOVL7, ELP3, ELP4, EMC1, EMC10, EMP1, ENDOV, ENOX2, ENSA, ENTPD3, ENTPD5, EP300, EPAS1, EPB41, EPB41L1, EPC1, EPHA1, EPHA2, EPHB1, EPHB2, EPHB4, EPHX1, EPHX2, EPN1, EPN2, EPS15, ERMAP, ERMP1, ERO1A, ESD, ESRP1, ETFB, ETV6, EVI5L, EXOC4, EXOC6, EXOSC9, EXT1, EYA1, EZR, F8, FAAP20, FAF1, FAM107B, FAM120A, FAM131A, FAM13A, FAM168A, FAM184B, FAM20C, FAM222A, FAM53B, FAM81A, FANCA, FANCC, FANCI, FARP1, FARS2, FAT1, FBLN1, FBRSL1, FBXL18, FBXO24, FBXO31, FBXO32, FBXO34, FBXO46, FBXW11, FBXW7, FCF1, FCHSD2, FCRLB, FDFT1, FER, FERMT1, FGD3, FGD4, FGD6, FHIT, FHOD3, FIGN, FIRRM, FKBP3, FLAD1, FLNB, FLT3LG, FMN1, FMNL2, FNBP1, FNDC3B, FOCAD, FOXK2, FOXN3, FRMD4B, FSD1, FTO, FUCA2, FURIN, FUT2, FYB1, FYN, GAB2, GALM, GALNT10, GALNT13, GALNT18, GALNT2, GALNT6, GAREM1, GAS2L3, GATD1, GBF1, GCLC, GCNT1, GCNT2, GEMIN8, GET3, GFM1, GFPT2, GGNBP2, GGT7, GID8, GINS2, GINS4, GLA, GLI3, GLS, GMCL1, GMDS, GMEB1, GNA12, GNA15, GNAQ, GNG12, GNG2, GNG4, GOLGA1, GOLGA2, GOLGA7, GOLGB1, GOLIM4, GOLM1, GOLM2, GOLPH3, GON4L, GON7, GOSR1, GOT1, GPATCH8, GPC4, GPC6, GPD1L, GPD2, GPHN, GPI, GPR39, GPRC5A, GRAMD2B, GRB2, GRHL2, GRIP1, GRK5, GRSF1, GRTP1, GSN, GSR, GSTA4, GSTCD, GSTO2, GSTT1, GTF2F2, GTF2H3, GTF2I, GTF2IRD1, GTF3A, GTSE1, HACD1, HACD3, HADHA, HAGH, HAP1, HAPLN1, HARS1, HDAC4, HDHD3, HEATR1, HEATR5A, HEATR5B, HECTD1, HECTD4, HEG1, HERC2, HERPUD2, HEXB, HIBADH, HIGD1A, HIP1, HIP1R, HK1, HLCS, HMCES, HNMT, HNRNPA2B1, HNRNPC, HNRNPUL1, HOOK2, HOOK3, HP1BP3, HPCAL1, HPS1, HPSE, HS2ST1, HS3ST1, HS6ST1, HS6ST2, HSD17B12, HSF1, HSF2BP, HSP90AA1, HSP90B1, HSPA8, HSPD1, HUWE1, HYLS1, IDI1, IFI30, IFNAR1, IFNGR2, IFT140, IFT38, IGF2BP2, IGF2BP3, IGF2R, IGFBP6, IGSF3, IL10RB, IL13RA1, IL17RA, IL20RA, IL7, IMMP2L, IMP4, IMPA2, INHBB, INPP4B, INPP5F, INTS1, INTS11, INTS4, IP6K1, IPO5, IPO7, IPPK, IQGAP1, IQSEC1, IQSEC2, IRAK2, IRAK4, IRS1, IRS2, ISOC1, ITCH, ITFG1, ITGA6, ITGAL, ITGB1, ITGB4, ITGB5, ITPKA, ITPR3, ITSN2, JADE3, JAGN1, JARID2, JMJD6, KANK1, KANSL2, KARS1, KAT6A, KATNIP, KCNAB2, KCNK1, KCNMB4, KCNQ5, KCTD1, KCTD2, KCTD3, KDM1B, KDM4B, KDM4C, KHDC1, KHDC4, KHDRBS1, KHDRBS3, KIAA0232, KIAA0319L, KIAA0586, KIAA1549, KIAA1958, KIF13A, KIF14, KIF16B, KIF3B, KIF3C, KIFBP, KIFC3, KIZ, KLC1, KLHL20, KMT2C, KMT2D, KMT2E, KNOP1, KRABD3, KRT7, KSR1, L2HGDH, LACTB2, LAMA3, LAMA5, LAMB1, LAT2, LCK, LCLAT1, LCORL, LDHC, LGMN, LHFPL2, LIG3, LIMA1, LIMCH1, LIMK1, LIMK2, LIN9, LLGL2, LMBRD1, LMNA, LMO4, LMO7, LOXL2, LPAR1, LPCAT1, LPCAT2, LPCAT4, LPIN1, LPP, LRBA, LRP11, LRP5, LRP6, LRP8, LRRC28, LRRC59, LRRC61, LRRC8A, LRRC8B, LRRFIP2, LRSAM1, LSM7, LTBP1, LYN, LYPD6B, MACF1, MACROH2A1, MAD1L1, MAD2L1BP, MAEL, MAGED1, MAGI1, MAGI3, MALT1, MAML2, MAML3, MAN1A1, MAN2A1, MAP2K4, MAP2K5, MAP2K6, MAP3K12, MAP3K20, MAP3K3, MAP3K7, MAP4, MAP4K4, MAP7, MAPK9, MAPKAPK2, MARCHF8, MARK3, MARK4, MBD1, MBNL1, MBNL2, MBOAT2, MBTPS1, MCUB, MCUR1, ME1, ME3, MEAK7, MECOM, MED11, MED13L, MED29, MEF2A, MEF2C, MEIOB, MELTF, MERTK, METTL1, METTL14, METTL3, METTL6, MFHAS1, MGAT5, MGAT5B, MGME1, MIB1, MICAL2, MICAL3, MICALL2, MICU1, MICU2, MID1, MIDEAS, MINDY2, MITD1, MITF, MKLN1, MLKL, MLLT10, MLLT6, MLXIP, MMACHC, MOB3A, MOB3B, MORF4L1, MOXD1, MPDZ, MPRIP, MRC2, MRFAP1L1, MRPL12, MRPL38, MRPL43, MRPL45, MRPL46, MRPS12, MRPS27, MRPS28, MRPS31, MRPS7, MRTFA, MRTFB, MSH2, MSH3, MSI2, MSL3, MSL3B, MSRA, MST1R, MTA1, MTA3, MTCH2, MTDH, MTHFD1L, MTHFD2L, MTMR1, MTO1, MTRR, MUC20, MUC5B, MVB12B, MX2, MYADM, MYBL2, MYEOV, MYH14, MYO10, MYO1D, MYO1E, MYO5A, MYO5B, MYO5C, MYO9A, MYOF, MZF1, N4BP1, NACC2, NADSYN1, NAIF1, NANP, NANS, NAP1L1, NAV1, NAV2, NBDY, NBPF1, NCALD, NCAPD3, NCAPH2, NCBP3, NCK2, NCMAP, NCOA1, NCOA3, NCOA5, NCOA7, NCOR1, NCOR2, NDE1, NDST1, NDST2, NDUFA1, NDUFA10, NDUFA3, NDUFA6, NDUFA7, NDUFB5, NDUFS2, NECTIN2, NEDD4L, NEK1, NEK4, NELFA, NETO2, NF1, NF2, NFAT5, NFATC3, NFIA, NFIB, NFIC, NFIX, NHEJ1, NHS, NIBAN2, NIPSNAP2, NLK, NME7, NMNAT1, NMNAT2, NOL11, NOM1, NOTCH2, NPAS1, NPAS2, NPAS3, NPEPPS, NR6A1, NREP, NRG1, NRP2, NRSN2, NSD2, NSDHL, NSMCE2, NT5C2, NT5M, NTN1, NTN4, NTPCR, NUDCD3, NUDT6, NUMB, NUP160, NUP188, NUP210, NUP42, NUP58, NUP93, NUS1, NUSAP1, NXN, OAS3, OBI1, OBSL1, OCIAD1, ODAD1, ODF2L, OGA, OGDH, OPA1, OPHN1, ORC3, ORC5, OS9, OSBP, OSBPL10, OSBPL1A, OSGEP, OTUD7B, OTULINL, OXCT1, OXR1, OXSR1, P3H2, P4HB, PAAF1, PACS1, PACS2, PACSIN2, PADI1, PAFAH1B1, PAICS, PAK1, PAK2, PALLD, PALS1, PAPOLA, PAPSS1, PAPSS2, PARD3, PARN, PARVA, PARVB, PATJ, PCBD1, PCBD2, PCCA, PCED1B, PCGF3, PCMT1, PCNP, PCNX2, PCOLCE2, PDE4D, PDE8A, PDGFD, PDIA3, PDK1, PDK3, PDLIM5, PDPK1, PDS5B, PDSS2, PDXK, PEX14, PEX6, PFDN2, PFKFB3, PFKFB4, PFKL, PFKM, PFKP, PGAM1, PGGT1B, PGM1, PGM2L1, PHACTR4, PHF11, PHF2, PHF20, PHF21A, PHF8, PHIP, PHKB, PHLDB1, PHLPP1, PHTF2, PICALM, PID1, PIGK, PIGL, PIGN, PIGU, PIH1D1, PIK3CB, PIK3R1, PINK1, PIP4K2A, PIP4K2C, PIP5K1A, PITPNB, PITPNC1, PITPNM2, PKNOX2, PLA2G4A, PLA2G6, PLCB1, PLCG2, PLEC, PLEKHA5, PLEKHA6, PLEKHA7, PLIN3, PLK3, PLPP5, PM20D2, PML, PMPCB, PNKP, PNPT1, POC5, POGZ, POLA1, POLDIP2, POLE2, POLH, POLR1B, POLR1D, POLR2J, POLR3K, POMZP3, PPARD, PPARG, PPIL2, PPIL3, PPIP5K2, PPME1, PPP1CB, PPP1R11, PPP1R12C, PPP1R13L, PPP1R37, PPP1R3E, PPP1R7, PPP1R9A, PPP2R5C, PPP3CA, PPP4R3B, PPP5C, PPP6R2, PPP6R3, PPTC7, PRC1, PREP, PRICKLE1, PRIM2, PRKAR1B, PRKAR2B, PRKCA, PRKCD, PRKCE, PRKCH, PRKD2, PRKDC, PRKRA, PRORP, PROS1, PRPF6, PRPF8, PRPSAP1, PRRG1, PRRG2, PRSS23, PRTFDC1, PSD3, PSKH1, PSMA1, PSMA5, PSMC2, PSMD7, PSMG3, PSPH, PTER, PTGR2, PTK2, PTPN11, PTPN13, PTPN14, PTPN2, PTPN9, PTPRA, PTPRJ, PTPRS, PUM1, PUM2, PUM3, PVR, PWP1, PXMP2, PYCR1, QPCTL, QRICH1, QTGAL, QTMAN, R3HCC1L, R3HDM1, RAB10, RAB11A, RAB11FIP3, RAB12, RAB20, RAB35, RAB3GAP1, RAB40B, RAB40C, RAB6A, RABEP1, RABGAP1, RABGAP1L, RABL3, RABL6, RAC2, RACK1, RAD18, RAD23B, RAD50, RAD51, RADIL, RAI1, RAI14, RALGAPA2, RALY, RANBP1, RAP1GAP, RAP1GDS1, RAPGEF1, RAPGEF2, RAPGEF6, RASA4B, RASAL2, RASGEF1C, RASIP1, RB1CC1, RBFOX2, RBL2, RBM25, RBM47, RBM6, RBMS1, RBMS2, RBPJ, RBPMS, RBX1, RCAN3, RCC2, RCOR1, RELB, REPS2, RERE, RFC1, RFC3, RFX2, RGS14, RGS3, RHBDD1, RHOBTB1, RHOD, RHOF, RHOQ, RIGI, RILPL1, RIN3, RIPK1, RMND5A, RND1, RND3, RNF111, RNF139, RNF144A, RNF145, RNF157, RNF19B, RNF212, RNF213, RNF216, RNF220, RNF38, RNFT2, ROBO1, ROR1, RPF1, RPF2, RPH3AL, RPIA, RPL24, RPL34, RPL35A, RPL9, RPLP0, RPRD1A, RPRD2, RPS19, RPS29, RPS3, RPS6KA2, RPS6KA3, RPS6KA4, RPS6KA5, RPS6KB1, RPTOR, RRP1B, RSF1, RSPH3, RSRC1, RSU1, RTN4, RTTN, RUFY1, RUNX1, RUNX2, RUVBL2, RWDD2B, RWDD4, RXRA, SAMD4A, SAMHD1, SAMM50, SAP130, SARM1, SASH1, SBNO2, SCAF11, SCAF8, SCAPER, SCCPDH, SCEL, SCFD2, SCMH1, SCNN1A, SCP2, SCRN3, SCYL2, SEC14L1, SEC16A, SEC23A, SEC24B, SEC24C, SEC24D, SEC31A, SECISBP2L, SEL1L3, SEMA4B, SENP6, SEPTIN9, SETD1B, SETD5, SETDB1, SETDB2, SEZ6L2, SF3B1, SF3B3, SF3B4, SFI1, SFXN1, SFXN5, SGK1, SGMS1, SGSM2, SH2B2, SH3BGRL, SH3BP4, SH3BP5L, SH3D19, SH3GL1, SH3KBP1, SH3PXD2A, SH3TC1, SHB, SHC1, SHF, SHLD1, SHROOM2, SHROOM3, SIK3, SIL1, SIPA1L1, SIPA1L3, SIRT7, SKA3, SKAP2, SKIL, SLBP, SLC11A1, SLC12A4, SLC16A14, SLC16A2, SLC1A1, SLC1A4, SLC20A2, SLC25A16, SLC25A35, SLC25A37, SLC25A43, SLC27A1, SLC2A1, SLC30A5, SLC30A9, SLC35D2, SLC35F3, SLC37A1, SLC37A3, SLC38A10, SLC39A11, SLC39A3, SLC43A2, SLC49A4, SLC4A7, SLC67A1, SLC7A5, SLC9A7, SLC9D1, SLCO3A1, SLIT2, SLX4IP, SLX9, SMAD2, SMAD3, SMARCA2, SMARCAL1, SMARCC1, SMARCC2, SMC2, SMC4, SMG1, SMG6, SMIM14, SMIM31, SMS, SMURF1, SMURF2, SMYD3, SNAP47, SNAPC4, SND1, SNRNP200, SNRPA, SNRPD1, SNU13, SNUPN, SNX1, SNX14, SNX29, SNX30, SNX5, SNX8, SNX9, SORL1, SOS2, SP1, SP110, SPAG1, SPAG7, SPATA13, SPATS2L, SPCS2, SPEN, SPG7, SPINT2, SPPL2A, SPPL3, SPTBN1, SPTLC3, SPTSSA, SRBD1, SRC, SRD5A1, SREBF1, SRGAP2, SRSF11, SSBP3, SSH1, SSH2, SSU72, SSX5, ST3GAL4, ST6GALNAC5, STAG1, STAG2, STAMBP, STAT3, STAU2, STIM1, STK3, STK40, STMP1, STYXL1, SUB1, SUFU, SUGCT, SUN1, SUPT3H, SURF1, SURF4, SYCE1L, SYK, SYNE2, SYNJ2, SYT1, SYT17, SYTL3, SZT2, TACC2, TACO1, TADA2B, TAF1, TAF15, TAF3, TANC1, TANC2, TANGO6, TAOK1, TAOK3, TASOR, TBC1D1, TBC1D10A, TBC1D14, TBC1D16, TBC1D5, TBC1D8, TBCD, TBCK, TBL1X, TC2N, TCAIM, TCEA2, TCF12, TCF25, TCF3, TCF4, TCF7L2, TDP1, TDRD3, TENM3, TENT4B, TEP1, TESK2, TET2, TEX2, TFDP2, TFRC, TGFBI, TGIF1, TGM2, TGS1, THEM6, THRA, THSD4, TIA1, TIAM1, TICAM1, TIGD7, TIMM8A, TIPRL, TJP1, TJP2, TLE1, TLK1, TLK2, TM9SF3, TMCC2, TMCO4, TMED10, TMEM108, TMEM126B, TMEM156, TMEM164, TMEM184B, TMEM209, TMEM216, TMEM230, TMEM237, TMEM245, TMEM45A, TMEM67, TMEM94, TMPO, TMTC2, TMTC4, TNC, TNFRSF10A, TNFRSF10D, TNFRSF11A, TNKS, TNRC18, TNRC6B, TOM1L2, TONSL, TOP2A, TOP6BL, TOX2, TP53BP1, TP63, TPM4, TPST1, TRA2B, TRAF1, TRAF3, TRAP1, TRAPPC10, TRAPPC12, TRAPPC6B, TRIM2, TRIM24, TRIM26, TRIM44, TRIM5, TRIO, TRIP11, TRIP12, TRMT10A, TRMT13, TRPM4, TRPS1, TSC2, TSG101, TSHZ2, TSLIG2, TTC17, TTC3, TTC7A, TTI2, TTLL12, TTLL5, TUBA1C, TUBGCP3, TULP3, TWSG1, TXNDC12, TXNDC16, TXNRD1, TYRO3, TYW1, TYW1B, U2AF1, UBA2, UBA3, UBE2D2, UBE2D3, UBE2G1, UBE2I, UBE2K, UBE2Q2, UBE2R2, UBE2T, UBE3C, UBE3D, UBE4B, UBN1, UBQLN4, UBR1, UBR2, UBR3, UBR5, UBTD1, UBTD2, UBXN4, UBXN8, UCHL3, UGCG, UGDH, UMAD1, UNC13B, UNC50, UNK, URB1, USB1, USO1, USP12, USP13, USP18, USP20, USP30, USP32, USP42, USP43, USP53, USP54, UTP20, UVRAG, VAC14, VANGL1, VAV3, VCL, VCP, VEGFB, VGF, VKORC1L1, VMP1, VPS13A, VPS13B, VPS13D, VPS26A, VPS26C, VPS35L, VPS41, VPS4B, VPS53, VRK2, VRK3, VSTM2L, VTI1A, WARS2, WASHC2C, WASHC4, WDFY3, WDR25, WDR33, WDR5, WDR53, WDR54, WDR59, WDR70, WDR74, WFDC10B, WHAMM, WIPI2, WLS, WNK1, WNK2, WNT7B, WSB1, WWC1, WWC2, WWC3, WWOX, WWP1, WWP2, WWTR1, XPNPEP3, XPO5, XPR1, XRCC3, XRCC4, XTBD1, XXYLT1, XYLB, YARS1, YARS2, YBEY, YIPF6, YTHDF1, YWHAG, YWHAQ, YWHAZ, YY1AP1, ZBTB11, ZC3H11A, ZC3H14, ZC3H18, ZC3H3, ZC3HAV1, ZCCHC14, ZCCHC2, ZCWPW1, ZDHHC14, ZDHHC2, ZDHHC7, ZFAND3, ZFHX3, ZFYVE26, ZHX2, ZMIZ1, ZMYM4, ZMYND8, ZNF12, ZNF250, ZNF277, ZNF292, ZNF331, ZNF395, ZNF407, ZNF486, ZNF517, ZNF521, ZNF528, ZNF587B, ZNF606, ZNF609, ZNF620, ZNF626, ZNF628, ZNF653, ZNF684, ZNF7, ZNF740, ZNF771, ZNF821, ZNF827, ZNF83, ZNF93, ZNRF2, ZNRF3, ZP3, ZRANB3, ZSCAN21, ZSCAN32, ZSWIM6, ZZZ3

Column: 13059_2025_3829_MOESM2_ESM.xlsx-Table_S2-gene
Genes (645): ABCC2, ABCF1, ABL1, ACACA, ACIN1, ACLY, ACO2, ACSS1, ACTR10, ADIPOR2, ADK, AGAP3, AGPAT3, AHNAK, AIG1, AKAP13, AKAP8, AKR1B10, AKR1C1, AKR1C2, ALDH1A1, ALDH4A1, AMIGO2, ANAPC1, ANKLE2, ANKRD11, ANKS6, ANLN, ANO10, ANXA5, ANXA8L1, AOPEP, AP2A2, AP2B1, APMAP, ARAF, ARCN1, ARHGAP27, ARHGAP44, ARHGEF10, ARHGEF9, ARID4B, ARPC2, ASAP1, ASCC3, ASPH, ASXL2, ATG16L1, ATIC, ATOH8, ATP1B1, ATP5MC2, ATP6AP2, ATRX, B4GALNT1, BABAM2, BAIAP2L1, BBS7, BCAS3, BCL7A, BCO1, BFAR, BICC1, BIK, BMERB1, BMPR2, BPGM, BPTF, BRK1, BRWD1, BTBD7, C19orf33, C1orf56, CALCOCO2, CALD1, CANX, CAPN15, CAPN5, CAPRIN1, CAPZB, CARHSP1, CASK, CAST, CBX3, CBX5, CCND1, CCNL2, CCP110, CCSER2, CCT4, CD99, CDC45, CDC7, CDCA7, CDIN1, CDKN1A, CDKN2AIP, CDR2L, CEACAM19, CELSR1, CENPF, CENPH, CENPK, CENPP, CEP68, CEP89, CERK, CHCHD2, CHCHD3, CHCHD7, CHD2, CHLSN, CKAP2, CKAP5, CLEC16A, CLMP, CLNS1A, CLSPN, CMIP, CNOT7, COBLL1, COCH, COMMD1, COPA, COPG2, CORO1C, COX7C, COXFA4, CPPED1, CPSF4, CPT1A, CRADD, CRIM1, CRTC3, CS, CTTN, CUL1, DARS2, DAXX, DCDC2, DCUN1D5, DDB2, DDX21, DDX3X, DEAF1, DGKH, DHX15, DHX29, DHX37, DIS3L, DLG1, DMXL1, DNAAF9, DNAJA3, DNAJC21, DNAJC3, DNAJC8, DNER, DNMT1, DOCK1, DOCK4, DOCK9, DOP1B, DPH5, DPP9, DPY19L1, DTNB, DYNC1H1, ECHDC2, ECPAS, EDF1, EEF1D, EEF2K, EFCAB11, EGLN1, EGLN3, EHBP1, EIF2S3, EIF3A, EIF3E, EIF3G, EIF3H, EIF3K, EIF4E2, EIF4G3, ELOVL5, ELOVL6, ELP5, ENAH, ENSA, ENTPD5, EPHB2, EPHX2, EPN1, ERCC8, ERGIC1, ESD, ESF1, ETS2, EXOC4, EXOSC4, EXT1, EZR, FADS2, FAM107B, FAM32A, FAM50A, FANCD2, FARP2, FBXL17, FER, FLNB, FMNL2, FNBP1, FNDC3B, FOCAD, FTH1, FTSJ3, FXR1, G6PD, GABPB1, GALNT18, GATAD2A, GCN1, GGCX, GGH, GGNBP2, GGT1, GLIS3, GLRX3, GLS, GLYR1, GMDS, GNL3L, GOSR1, GOSR2, GPATCH11, GPC6, GPHN, GRK6, GSDME, GSK3B, GTF2H1, GTSE1, H2AZ2, HACD1, HAPSTR1, HDLBP, HECTD4, HECW1, HELZ2, HERC2, HM13, HNRNPA2B1, HNRNPD, HNRNPH3, HNRNPK, HNRNPU, HOMEZ, HOOK3, HS1BP3, HS2ST1, HSPA14, ICE1, IDI1, IFIH1, IFNAR1, IL13RA1, IL6R, IMPDH2, ING5, INPP5B, IQGAP1, IQSEC1, IRAK4, IRS1, ITCH, JADE2, JDP2, KAT2A, KCNG1, KCNQ5, KDELR2, KDM4C, KHDC4, KIF16B, KIF3C, KIFC3, KLC1, KLHL36, KMT2E, KNTC1, KRT7, LAMC1, LARP1, LARP1B, LEO1, LHFPL2, LIN7B, LMAN1, LPP, LRBA, LRP1, LRP6, LRRFIP2, LTBP1, MACF1, MAD2L2, MAGI1, MAGOHB, MAP3K20, MAP4, MAPK1IP1L, MATR3, MBNL1, MCM3AP, ME1, ME2, ME3, MED13, MED30, MET, METTL13, METTL5, MGAT5, MGME1, MICALL2, MID1, MKLN1, MLXIP, MNS1, MPHOSPH8, MPRIP, MR1, MRM1, MRPL1, MRPL46, MRPL52, MRTFA, MSI2, MSL1, MSRA, MTFMT, MTFR1, MTG1, MTHFD1L, MTMR14, MTPAP, MTRES1, MTREX, MTRFR, MYBL2, MYEF2, MYO10, MYO19, MYO1E, MYO9B, NAA10, NALF1, NAP1L1, NBEA, NBPF1, NCOR2, NDST1, NDUFA10, NDUFA11, NDUFB8, NDUFS1, NEDD4L, NFAT5, NIT1, NMRAL1, NOL7, NOM1, NPAS1, NPAS2, NQO1, NRP2, NSD1, NSMAF, NT5C3A, NUB1, NUDCD3, NUDT1, NUDT5, NUP93, NUSAP1, OAS3, OGDH, OPA1, OSGEP, P4HB, PACS2, PAICS, PANK2, PAPOLA, PARD3, PARN, PARPBP, PATJ, PATZ1, PBX1, PCBD2, PCDH9, PCID2, PCMT1, PDE3A, PDE4D, PDLIM5, PES1, PFKP, PGD, PHF12, PHF20, PHF6, PHKB, PHLDB3, PHYHIP, PIK3CD, PKN2, PLCB1, PLCB4, PLCD3, PLCE1, PLEKHA5, POLH, POLR1E, POLR2E, POLR3C, PPHLN1, PPP1R12C, PPP1R7, PPP2R5C, PPT1, PREP, PRKAR1B, PRKCA, PRKCE, PRKCI, PRKX, PRMT2, PRMT2IP, PRPF39, PRPF6, PRPSAP1, PRTFDC1, PSMC3, PSMD3, PTDSS1, PTK2, PTPA, PTPN9, PUF60, PUM3, PXMP2, PYGL, PYM1, QRSL1, RAB31, RAB3GAP1, RAB8B, RABL3, RABL6, RAI1, RAI14, RAPGEF3, RBBP5, RBIS, RC3H2, REEP5, REV1, RGS3, RIBC2, RIN2, RMDN1, RNASEH2B, RNF130, RNF220, RNPEP, RPAP2, RPAP3, RPGRIP1L, RPL34, RPN2, RPS13, RPS19, RPS21, RPS23, RPS27L, RPS29, RPS9, RRN3, RUVBL2, SART3, SAV1, SBF2, SCARA3, SCARB2, SDCCAG8, SDHAF4, SEC31A, SELENOO, SELENOS, SENP7, SERP1, SETD1B, SF3B1, SFMBT2, SFXN1, SFXN5, SIL1, SIPA1L1, SIPA1L3, SLC25A37, SLC2A1, SLC30A9, SLC35F3, SLC38A1, SLC38A10, SLC38A12, SLC39A10, SLC39A11, SLC7A11, SLC9A7, SMAD2, SMARCC1, SMG6, SMKR1, SMYD3, SND1, SNX13, SNX24, SNX5, SNX6, SOX6, SPAG1, SPATA17, SPDL1, SPIN1, SPIRE2, SQSTM1, SRC, SRRM2, SSH2, STAG1, STAT1, STK3, STK39, STMN1, SUDS3, SYCE1L, SYNCRIP, SYNJ2, SYT17, TAF1B, TAFA5, TARDBP, TBC1D1, TBC1D14, TBC1D9B, TBCD, TCEA2, TCF3, TCTN3, TERF2, TGFBR2, TGM2, THEM6, THSD4, THSD7A, TIA1, TIMM8A, TIPARP, TKT, TMEM147, TMEM40, TMPO, TNRC18, TNS3, TOP1MT, TP53, TPM4, TPX2, TRIM5, TRIOBP, TROAP, TRUB1, TSPAN14, TTC7A, TWIST2, TXNRD1, UBA52, UBE2G1, UBE3C, UBE4B, UBXN7, UCHL1, UIMC1, UMAD1, UNC50, UNKL, UPF2, UROS, USP16, USP34, VAC14, VANGL1, VPS13B, VPS26B, VPS53, VRK2, VTI1A, VWA8, WDFY2, WDR25, WDR4, WDR70, WWOX, XPO1, XRCC5, XXYLT1, YBX3, YWHAB, ZBTB38, ZC3HAV1, ZCCHC2, ZDHHC6, ZFAND5, ZFHX4, ZFTRAF1, ZHX2, ZNF12, ZNF226, ZNF254, ZNF263, ZNF527, ZNF587, ZNF609, ZNF668, ZNF827, ZNG1A, ZNRF3, ZRANB3, ZSWIM6, ZSWIM7

Column: 13059_2025_3829_MOESM2_ESM.xlsx-Table_S3-gene
Genes (990): AARS1, AATF, ABCA5, ABCC2, ABCC3, ABCC4, ABCF1, ABCF2, ABCG2, ABTB2, ABTB3, ACACA, ACADVL, ACLY, ACOT7, ACOX3, ACSM3, ACSS2, ACTA2, ACTR8, ADAM12, ADAMTS9, ADCK1, ADCY3, ADCY5, ADK, ADRM1, AFG2A, AGAP1, AGMO, AGRN, AHNAK, AIFM1, AIG1, AIRIM, AK5, AKR1B10, AKR1C1, AKR1C2, AKT1, ALCAM, ALDH1A1, ALOXE3, ANAPC15, ANK2, ANKH, ANKLE2, ANKRD11, ANKRD37, ANKS6, AOPEP, AOX1, AP1M1, AP2B1, APBA2, APBB2, APMAP, APP, AR, ARFGEF1, ARHGAP24, ARHGAP26, ARHGAP32, ARHGEF10, ARHGEF28, ARHGEF3, ARHGEF7, ARID1B, ARID2, ARMC1, ARMC9, ARMH3, ARNT2, ASAP1, ATF3, ATF5, ATF6, ATF6B, ATF7, ATG10, ATG4B, ATG7, ATL3, ATP11A, ATP1B3, ATP6AP2, ATP6V1A, ATP9B, ATRN, ATXN1, ATXN10, ATXN2, B4GALT1, B4GALT5, BABAM2, BACE1, BAG6, BAZ1B, BBS9, BBX, BCAP31, BCAS3, BCAT1, BCKDHA, BCL9, BCO1, BICC1, BID, BIK, BMERB1, BMP6, BMPER, BMPR1B, BMPR2, BTBD9, BTRC, BUB1, CABIN1, CACHD1, CACNA2D1, CADM1, CADM2, CALD1, CAMK1D, CAMK2D, CAMKMT, CAPN15, CAPZB, CASK, CBR4, CBX3, CBX5, CCDC134, CCDC47, CCDC85C, CCDC88C, CCDC91, CCNB2, CCNK, CCP110, CCT2, CCT4, CDC23, CDC25B, CDC42BPA, CDC42BPB, CDC5L, CDCA2, CDH3, CDIN1, CDK1, CDK11B, CDKAL1, CDKN1A, CELSR1, CENPL, CEP120, CEP128, CEP164, CEP85L, CERS6, CHCHD3, CHCHD6, CHD3, CHERP, CHLSN, CHMP4A, CHRFAM7A, CHST11, CLASP1, CLCN7, CLEC16A, CLNS1A, CMIP, CMSS1, CNKSR2, CNPY2, CNTN1, COA4, COCH, COG4, COG5, COL26A1, COMMD1, COMMD10, COMT, COPA, COPG1, COPG2, CPNE4, CPPED1, CPSF2, CPSF6, CRADD, CREBL2, CRYZ, CSNK2A2, CTBP2, CTDSPL, CTIF, CTSZ, CUEDC2, CUTC, CUX1, CWC27, CYFIP2, CYP24A1, DAB2IP, DAPK1, DAPK2, DARS1, DDB1, DDB2, DDX1, DDX10, DDX31, DDX50, DDX55, DENND1A, DENND2B, DENND5B, DHRSX, DHX15, DHX32, DHX37, DHX8, DIAPH2, DIAPH3, DIP2C, DIS3L2, DMTN, DNAH11, DNAJC15, DNM2, DOCK1, DOCK4, DOCK9, DOP1B, DPH6, DPP9, DPYSL2, DPYSL5, DRAM1, DSC2, DTNB, DTWD1, DYM, DYNC1H1, DYNC1I2, DYNC1LI2, EEFSEC, EFCAB10, EFNA5, EFR3A, EHBP1, EHD1, EHMT1, EIF2AK4, EIF2S3, EIF3B, EIF3E, EIF3K, EIF3L, EIF4EBP1, EIF4ENIF1, EIF4G3, ELOVL5, ELP1, ELP4, ELP5, EMSY, ENOX2, EP400, EPN1, EPS8, ERCC4, ERGIC3, ERO1A, ESD, ETFA, ETNK1, ETV6, EVI5, EXOC4, EXOC6, EXT1, EXT2, EYA2, EYA4, F10, FADS3, FAF1, FAH, FAM117B, FAM222A, FAN1, FANCA, FARP1, FARP2, FARS2, FASTKD2, FBL, FBLN1, FBXL17, FBXL20, FBXO11, FDPS, FER, FERRY3, FGFR1, FGGY, FKBP10, FLII, FLT3LG, FMN2, FMNL2, FNDC3B, FOCAD, FOXN3, FRAS1, FTO, FYN, G6PD, GALK2, GALNT10, GALNT18, GALNT6, GAREM2, GAS2L3, GFPT2, GGCX, GIT2, GLS, GLYR1, GMDS, GMIP, GNAI3, GNAL, GOLGA2, GOLM2, GPATCH1, GPC6, GPHN, GPR39, GPRC5A, GPSM2, GRIP1, GRK5, GRK6, GSTCD, GTF2B, GTF2E1, GTF2I, GTF3A, GTF3C1, GTSE1, H2AZ2, HACD1, HADHA, HAP1, HDAC4, HDLBP, HEATR1, HECTD1, HECTD4, HECW1, HECW2, HELZ2, HERC2, HERC3, HHAT, HID1, HIPK2, HIPK3, HLCS, HNRNPA2B1, HNRNPC, HNRNPD, HNRNPU, HNRNPUL1, HPCAL1, HSD17B12, HTT, IDH2, IFIH1, IFT122, IFT140, IFT172, IFT22, IFT88, IGF2BP1, IGF2BP3, IGFBP4, IGSF3, IKBIP, IL17RB, ILRUN, IMMP2L, IMPA1, INCENP, ING5, INPP4B, INPP5D, INTS13, IPO5, IQCH, IQGAP2, IRS1, ITFG1, ITPKC, ITPR1, ITPR2, JARID2, KANK1, KANSL2, KATNA1, KATNIP, KCNAB2, KCNJ12, KCNQ5, KCTD1, KDM4A, KDM4B, KDM4C, KDSR, KGD4, KHDC4, KIAA1217, KIF13B, KIF14, KIF16B, KIF17, KIRREL3, KLC1, KLHL13, KPNB1, KRT7, KYNU, L2HGDH, LACTB2, LAMA5, LAMP2, LARGE1, LARP1, LAS1L, LDLRAD3, LGALS1, LIG3, LIMCH1, LMNA, LMO7, LPP, LRBA, LRFN3, LRP6, LRPPRC, LRRC59, LRRFIP2, LRRN2, LTBP1, LYN, MAD1L1, MAGED1, MAGI1, MAGI3, MAML3, MAN2B1, MAP2K5, MAP2K6, MAP3K20, MAP4, MAP4K4, MAP7D3, MAP9, MAPKAPK3, MARK2, MATR3, MBNL2, MBTPS1, MCM6, MDH2, ME1, ME3, MED13L, MED14, MED27, MEIOC, MEIS3, METTL15, METTL5, MGAT5, MGMT, MICAL2, MICALL1, MICALL2, MICU1, MIPOL1, MKLN1, MPDZ, MPHOSPH8, MPRIP, MR1, MRE11, MROH1, MRPL45, MRPS35, MSH2, MSI2, MSL1, MSRA, MTA1, MTHFD1, MTHFD1L, MTO1, MTOR, MTREX, MVB12B, MYO10, MYO1D, MYO5B, MYO6, MYO9A, MYO9B, NADSYN1, NALF1, NALF2, NAP1L4, NAV1, NAV2, NBEA, NBPF1, NBR1, NCALD, NCAPH, NCK2, NCKAP1, NCOA1, NCOA3, NCOR2, NDE1, NDST2, NDUFA8, NDUFB3, NEBL, NF1, NFIA, NFIB, NFIC, NFIX, NGEF, NGFR, NHS, NHSL1, NIBAN1, NLRX1, NME7, NMNAT1, NMNAT3, NOL3, NOL4L, NOL7, NOM1, NPAS2, NPAS3, NQO1, NR1H4, NR2C2, NR3C2, NRCAM, NRF1, NRP2, NSD1, NSD2, NSD3, NSMCE2, NSUN6, NUFIP2, NUP153, NUP205, NUP58, NUP93, NVL, NXN, OPHN1, OPN3, ORC3, ORMDL2, OSBP2, OSBPL10, OSBPL5, OSMR, OTULINL, PACS1, PAPPA, PAPSS2, PARD3, PARK7, PATJ, PATL1, PATZ1, PBX1, PCCA, PCDH9, PCMT1, PCNA, PCNX2, PCSK6, PDCD6IP, PDE11A, PDE1C, PDE3A, PDE4D, PDE7B, PDGFD, PDSS2, PES1, PFDN6, PFN2, PHACTR4, PHAX, PHF20, PHF20L1, PHGDH, PHIP, PHKB, PHLDB1, PHLDB3, PHYHIP, PIEZO2, PIGL, PIGN, PIK3CB, PIK3R3, PIP4K2A, PITPNC1, PKM, PLA2G4A, PLCB1, PLCE1, PLCG2, PLCXD1, PLD1, PLD3, PLEKHA5, PLEKHA7, PLEKHG5, PLK3, PLPBP, PLS1, PLXNA2, PLXNA4, PLXNB2, PML, PNPT1, POLA1, POLA2, POLDIP2, POLE4, POLH, POM121C, PPHLN1, PPIE, PPM1A, PPM1D, PPM1H, PPP1CB, PPP1R12C, PPP1R13L, PPP1R3E, PPP1R9A, PPP3CA, PRDM11, PRDX6, PREP, PRIM2, PRKAR1B, PRKCA, PRKCD, PRKCE, PRKD2, PRMT2, PRORP, PRPF8, PRTFDC1, PSD3, PSEN1, PSMA7, PSMC4, PSMD2, PSMD7, PTAFR, PTCHD1, PTK2, PTPRA, PTPRG, PTPRJ, PTPRK, PTPRM, PUM1, PUS7, PYGB, QTMAN, R3HDM1, RAB10, RAB31, RABEP1, RABGAP1L, RADIL, RAE1, RAI1, RALGAPA2, RALGDS, RAN, RAP1GAP2, RAPGEF1, RAPGEF3, RARS1, RASA3, RASAL2, RBFOX2, RBFOX3, RBM19, RBM41, RBM4B, RBMX, RBPMS, RERE, REV1, RFX2, RGS12, RGS3, RHBDD1, RHBDD2, RIBC2, RICTOR, RIN2, RIN3, RNF114, RNF157, RNF19B, RNFT2, RNGTT, RNPEP, ROBO1, ROR1, RPL37, RPN1, RPRD2, RPS29, RPS6KA3, RPTOR, RRM2, RRN3, RSRC1, RSU1, RTTN, RUVBL2, SACK1H, SAMD4A, SAR1B, SASH1, SASS6, SBF2, SCAF1, SCFD2, SCMH1, SCRIB, SDAD1, SDS, SEC11C, SEC16A, SEMA3A, SEPTIN9, SETD1B, SETD2, SETD5, SGK1, SH3BP4, SH3KBP1, SH3PXD2A, SHB, SHQ1, SIK3, SIPA1L1, SIPA1L2, SIPA1L3, SKAP2, SLC1A4, SLC22A5, SLC23A2, SLC25A3, SLC25A45, SLC35E1, SLC35F3, SLC35G2, SLC39A11, SLC41A3, SLC4A1AP, SLC4A4, SLC60A1, SLC7A11, SLTM, SLX4IP, SMAD5, SMARCC2, SMC1A, SMC3, SMG6, SMYD3, SND1, SNRNP200, SNRPA, SNX2, SNX29, SOBP, SPAST, SPECC1, SPIRE2, SPRTN, SPTLC2, SRCAP, SRGAP1, SRGAP2, SRPK2, SRSF7, SSBP3, SSH2, ST3GAL1, STAG1, STAT1, STAT3, STAU2, STIM2, STK3, STK32B, STOX2, STX3, STXBP4, SUFU, SULF2, SUN1, SUPT16H, SUPT3H, SUPV3L1, SUSD6, SYCE1L, SYMPK, SYNE1, SYNE2, SYNJ2, SYNM, SYT17, SYT6, TAF1B, TAFA5, TANC2, TANGO6, TAOK3, TBC1D4, TBC1D5, TBC1D9B, TBCD, TBCK, TBL1X, TCEA3, TCERG1, TCF12, TCF4, TCF7L2, TCHP, TCIRG1, TEAD1, TENM3, TENT5B, TERF2, TERF2IP, THSD1, THSD4, THSD7A, TK1, TLN2, TM7SF3, TM9SF1, TMC5, TMEM40, TMEM45A, TMEM63B, TMTC4, TNKS, TNS3, TOP2A, TOR1B, TRANK1, TRAPPC12, TRAPPC9, TRIB3, TRIM26, TRIM5, TRIO, TRPM6, TRPM7, TSPAN9, TTC12, TTC27, TTC28, TTC7A, TTC7B, TTC9, TTF2, TTYH2, TUBA4B, TXNRD1, TXNRD2, TYW1, TYW1B, U2AF1, UBB, UBE2Q2, UCHL1, UGGT2, UMAD1, UNC13B, UNC50, UPF2, UQCC1, UQCRC2, UROS, USO1, USP13, USP7, UTP14A, UTRN, UVRAG, VAC14, VDR, VIRMA, VKORC1L1, VMP1, VPS13B, VPS13D, VPS33B, VPS35L, VPS41, VPS52, VPS53, VPS8, VRK1, VTI1A, WAC, WASHC1, WASHC4, WDHD1, WDR4, WDR7, WDR70, WHAMM, WIPF1, WNT10B, WWOX, XPO1, XRCC3, XRCC4, XRCC6, XRN2, XXYLT1, YTHDC2, YWHAQ, ZBTB1, ZC3H7A, ZC3HAV1, ZDHHC14, ZFAND3, ZFHX3, ZFP64, ZFTRAF1, ZFYVE26, ZFYVE28, ZHX2, ZKSCAN5, ZMIZ1, ZNF292, ZNF407, ZNF425, ZNF480, ZNF609, ZNF800, ZNRF3, ZRANB3, ZSWIM5, ZZZ3
